Source: Rummagene, which extracts columns of genes from supplementary tables. Genes are given as human symbols even where the study used another organism, and not in the table's order.

Genes (5): C4B, DOLK, LIPG, MAP3K14, TGM1
Column: KRNB_A_2448391_SM9199.docx-0-ADE; KRNB_A_2448391_SM9199.docx-1-ADE

Paper: PMC11730611
